Paper: PMC4009142
Gene lists read by software from the paper's tables and supplementary files (Rummagene). Names were converted to human gene symbols, whatever the organism studied; row order is not kept.

Column: 13277_2013_Article_1549.nxml--Gene
Caption: from all 38 patients and probes for detection of all but one of the **2**  Percentage of samples with increased/decreased expression of the significant CXC-ligands and receptorsCXCR6CXCR1aCXCL5CXCL2CXCL8CXCR5CXCR3CXCL11CXCL1CXCL10CXCL13CXCL6
Genes (12): CXCR5 CXCL10 CXCL2 CXCL13 CXCL8 CXCR3 CXCR1 CXCL6 CXCL11 CXCR6 CXCL5 CXCL1
